Source: Rummagene, which extracts columns of genes from supplementary tables. Genes are given as human symbols even where the study used another organism, and not in the table's order.

Genes (235): ABCC11 KRT17 ACOX2 DHRS2 PLA2G10 PTX3 PDZK1 H2AC16 IFRD1 CEP15 SLC38A5 BBOX1 HOXB2 POF1B BAMBI DKK2 CBLN2 EEF1A2 PRKAR1A KCNN4 ELOVL5 C20orf96 XRCC3 IQGAP2 HPGD C1QTNF3 NAV3 CHI3L2 ROPN1 GFRA1 BMPR1B GALNT7 SFRP1 MAGED2 ABHD8 VAV3 GPR160 KRT23 MMP24 WFDC10A RBAK LPIN1 RGMA TNNT1 ID4 FBP1 CPA6 OR8A1 DCPH1 ERC1 MDK GBP5 PROM1 CP JAM3 MISP RHOBTB3 TIMP4 PLCH2 GRP TRIM43 LCN2 PLCG2 LOXL2 CLGN ICA1 TRIM36 KLK10 FAM174A CDKN2A CEACAM3 AGR2 KCNJ12 H2AJ TTC39A OGN CCND1 LMO4 ADIRF TSPYL5 STARD10 EPB41L4A OSBPL6 OR8B4 SLC39A6 CRYAB CHI3L1 GAMT UBASH3B MARCO KRTAP11-1 TPD52L1 NXPH1 KCNJ3 CDK6 MKI67 AHNAK SPDEF SERPINB5 IGLL1 FBXO32 CXCL10 SH3BGRL ASAH1 AR TTYH1 ART3 OSR1 GADD45B CDH3 JAG1 FDCSP LAMB3 CPT1A GATA3 TSPAN13 KLK5 LOXL4 LTF KCNC1 SMN1 VGLL1 ISOC2 STMN3 GPER1 KRT5 SLC30A8 MIA CD44 AKR7A3 RARRES1 SLPI MB RHOC FOXA1 TOX3 AGR3 VPS39 COL9A3 SCAMP1 SPMIP5 TFF3 RBM11 AQP5 UBD PLEKHF1 SLC7A8 ANXA3 ANKRD30A GSTP1 HAPLN3 INPP5J NME5 SRCAP CA12 RAB37 H2AC14 PLAAT1 CRABP1 DNALI1 METRN EN1 CAV1 PIGX GABRP SOX8 MCCC2 COX6C KLF5 PLEKHF2 RAX CYP8B1 CX3CL1 CMTM1 FLRT3 OVGP1 TIMP3 LAMC2 IL4I1 FSIP1 STK38L ESR1 MOCS2 TM2D2 CITED4 REPS2 NAT1 BPIFB1 HSD17B4 FOXC1 CHD6 DNAJC12 TGM2 CCN5 TM4SF1 ADRA2C SPARC VTCN1 DRC9 KRT6B SYT1 MMP7 ATP1B4 TCF3 CXXC5 LDHB PCDH10 GBP1 MID1 TSPAN1 DEFB1 CCDC170 S100A2 GDF15 RHOF DYSF CTSV PHGDH FABP7 CDCA7 PCDHB8 PGLYRP4 NQO1 CD36 FGF12 S100B NOSTRIN NDUFC2 DACH1 PPP1R14C TTLL2 KLK6 CDCA2 BCAS4 SCUBE2
Column: emmm0003-0528-SD2.xls-Tumor_Genes-Table_S1_Genes_with_differential_expression_between_basal_B_and_non-basal_NB_Grade_3_breast_tumors_with_significant_association_FDR_0_2
Caption: and Her2neu tumours and was defined as a non-basal breast carcinoma cluster (Supporting Information **Fig S1A**)

Paper: PMC3377095
